Gene lists read by software from the paper's tables and supplementary files (Rummagene). Names were converted to human gene symbols, whatever the organism studied; row order is not kept.

Genes (18): USP7, USP9X, NAE1, TRAF6, STUB1, USP14, USP15, UBA1, SIAH2, USP25, USP6, SKP2, USP10, LZTR1, LRSAM1, USP47, CBL, FBXW7
Column: main.nxml-Table_1-Name

Paper: PMC11214299
